Source: Rummagene, which extracts columns of genes from supplementary tables. Genes are given as human symbols even where the study used another organism, and not in the table's order.

Genes (9): AP1M1 CD164L2 CPNE2 GDPD5 ITPKB PACS2 PATE1 PLAGL1 TKFC
Column: 13148_2018_530_MOESM4_ESM.xlsx-Signifcant_both_grps_pval_0_01-Unnamed_6
Caption: × 10−7, representing a 5% family-wise error-rate estimated from 5000 permutations (see [39]), with 9**4**  Table S3. Probes that are significantly differentaly methylated in both of the separate group analyses (note that all probes are in the same direction in both analyses). (XLSX 19 kb)

Genes (8): AATF ACACA DDX52 GGNBP2 LHX1 MRM1 SYNRG ZNHIT3
Column: 13148_2018_Article_530.nxml--Gene_name
Caption: All samples characterised as 17q1**2**  Top results from the probe-wise ANOVA analysis. The T statistic results from the regression analysis indicate that the association is mainly driven by the 17q12 deletion patients. DMP results are annotated with their genomic location and gene annotation taken from the annotation files provided by Illumina. (*The coefficient value is equivalent to the magnitude of change in DNA methylation beta value and the direction of effect is in comparison to the control group)ZNHIT3MRM1ACACALHX1SYNRGAATFDDX52GGNBP2

Genes (2438): A2ML1 A4GALT AAMDC AAR2 AARS1 AARS2 AATF ABCA2 ABHD10 ABHD4 ABHD8 ABI3 ABL1 ABLIM1 ABLIM3 ABR ABTB2 ACACA ACADL ACBD5 ACOT7 ACOXL ACSF2 ACSF3 ACSS3 ACTR1A ACVR1 ACVR1C ADAM10 ADAM11 ADAM19 ADAMTS1 ADAMTS14 ADAMTS15 ADAMTS2 ADAMTS3 ADARB1 ADARB2 ADCY1 ADCY10 ADCY5 ADCY8 ADCYAP1 ADD2 ADGRA1 ADGRB1 ADGRF3 ADGRG1 ADGRG3 ADGRL1 ADGRL3 ADH1B ADK ADM5 ADORA3 ADPRH ADPRHL1 ADRM1 ADSL AEN AFG2A AGAP1 AGBL4 AGFG1 AGGF1 AGL AGO2 AGPAT1 AGTRAP AHCYL1 AHDC1 AHNAK AHRR AIP AJAP1 AJUBA AKAP12 AKAP5 AKAP8 AKAP8L AKT1 ALCAM ALDH2 ALDH7A1 ALDOB ALG8 ALK ALKAL1 ALOX15B ALS2CL AMDHD1 ANAPC10 ANKFN1 ANKH ANKRD11 ANKRD13A ANKRD13B ANKRD34C ANKRD39 ANKRD40CL ANKS1A ANO1 ANO5 ANO9 ANP32E ANXA2 ANXA4 AP1M1 AP1M2 AP2A1 AP2A2 AP2B1 AP3D1 APBA2 APBB1IP APC APLP2 APOLD1 APOM APPBP2 APPL1 APRT AQR ARAP1 ARAP3 AREL1 ARFGEF1 ARHGAP19 ARHGAP23 ARHGAP26 ARHGAP5 ARHGAP8 ARHGAP9 ARHGEF11 ARHGEF15 ARHGEF3 ARID5B ARK2N ARL11 ARL13B ARL14EP ARL16 ARL3 ARL6IP1 ARLN ARMH1 ARRB1 ARSB ARSG ARVCF ASAP1 ASB1 ASB10 ASIC2 ASPG ASPH ASTN2 ATAT1 ATF6 ATF6B ATF7 ATG10 ATG4B ATG5 ATG7 ATN1 ATP11A ATP11B ATP1B3 ATP2A1 ATP2B4 ATP2C2 ATP5PO ATP6V0E2 ATP8B2 ATRNL1 ATXN1 ATXN1L ATXN2L ATXN7 AVPR1B AXIN1 AZU1 B2M B3GALT4 B3GALT5 B4GALT2 BABAM2 BACE2 BAG6 BAHCC1 BAIAP2 BAZ1A BAZ2B BCAM BCAS3 BCKDHB BCL11B BCL2 BCL2L2 BCL6 BCL9 BCL9L BDNF BFSP1 BHMT2 BICRA BIN2 BIRC2 BLTP2 BMP8B BMPER BMPR1B BNC1 BNIP2 BOC BOP1 BPTF BRD2 BRD3 BRD8 BRSK2 BSDC1 BTBD2 BTBD9 BTN1A1 BTNL2 C11orf52 C11orf58 C11orf87 C12orf42 C17orf100 C19orf38 C19orf44 C1QTNF6 C1QTNF8 C1S C1orf159 C2CD4C C3orf22 C4orf17 C6orf136 C6orf89 C7 CACNA1A CACNA1C CACNA1I CACNA2D4 CACNB4 CACNG6 CADPS CAGE1 CALD1 CALHM3 CALM2 CALR CAMK1 CAMK1D CAMK2B CAMK2G CAMKK2 CAMSAP3 CAMTA1 CANX CAP1 CAPN14 CAPN9 CAPNS1 CAPRIN1 CARMIL2 CARS2 CASP10 CASP3 CASZ1 CATSPERT CAVIN1 CBFA2T2 CBFA2T3 CBFB CCAR1 CCBE1 CCDC116 CCDC124 CCDC172 CCDC185 CCDC198 CCDC42 CCDC69 CCDC7 CCDC80 CCDC86 CCDC88C CCDC9 CCDC9B CCHCR1 CCIN CCKBR CCL16 CCL20 CCL22 CCL25 CCNC CCND1 CCND2 CCNDBP1 CCNG1 CCNJ CCNJL CCNP CCR6 CCSAP CCT3 CD164L2 CD248 CD28 CD300C CD302 CD38 CD3D CD3G CD44 CD59 CD63 CD7 CD79A CD82 CDADC1 CDC14B CDC25B CDC37 CDCA2 CDH13 CDH23 CDH24 CDHR2 CDK12 CDK13 CDK19 CDK2AP1 CDK4 CDK5RAP2 CDK6 CDKN1C CDT1 CDYL2 CEACAM1 CEBPE CELF5 CELF6 CEMIP2 CENPF CEP126 CEP41 CERS2 CERS6 CFAP126 CFAP58 CFAP90 CFAP92 CFLAR CGB2 CGNL1 CHD5 CHLSN CHMP2A CHMP4B CHPF CHRND CHST8 CHSY1 CHURC1 CIAO1 CILP2 CIMIP2A CIRBP CIT CITED4 CIZ1 CKB CLASRP CLDN12 CLDN6 CLEC9A CLIC1 CLIP2 CLN3 CLRN1 CLYBL CMTM2 CNGB3 CNIH4 CNNM2 CNNM3 CNOT12 CNOT9 CNPY1 CNST CNTD1 CNTN1 CNTN4 CNTN5 CNTNAP5 COL11A2 COL12A1 COL15A1 COL17A1 COL18A1 COL23A1 COL28A1 COL5A1 COL6A3 COL6A5 COL8A1 COL9A2 COLEC11 COMMD3 COMMD7 COPB2 COPS4 COPS9 CORO1A CORO1B CORO2B CORO6 CORT COTL1 COX4I2 COX6A2 CPA2 CPED1 CPLX1 CPNE2 CPNE4 CPNE7 CPNE8 CPOX CPS1 CPT1A CPT2 CPTP CPXM1 CRACDL CRADD CRB2 CRH CRIM1 CRISP2 CRISPLD1 CRISPLD2 CRKL CRLF3 CRMP1 CROCC CRYAA CS CSE1L CSF1R CSGALNACT1 CSGALNACT2 CSMD1 CSMD2 CSRNP2 CSRP2 CSTF1 CSTF3 CTBP1 CTBP2 CTDP1 CTHRC1 CTIF CTNNA2 CTSL CTTN CUL4A CUX1 CXCR5 CYB561D2 CYB5R2 CYP19A1 CYP1A1 CYP26B1 CYP2S1 CYP3A43 CYRIA CYTH1 CYTH3 DAB1 DAB2IP DAPK2 DAXX DAZL DCAF17 DCBLD2 DCLK1 DCP2 DCTN2 DDAH1 DDAH2 DDHD2 DDR1 DDX1 DDX17 DDX27 DDX41 DDX52 DEDD DEFB124 DEGS2 DELE1 DENND1C DENND2B DENND2D DGCR2 DGCR6L DGKA DGKD DGKG DGKQ DHCR24 DHCR7 DHDDS DHODH DHRS11 DHRS3 DHX16 DHX29 DHX37 DIABLO DICER1 DIDO1 DIP2B DIP2C DIS3L2 DLC1 DLG5 DLK1 DLL1 DMAC2 DMRTC2 DMTN DNAAF5 DNAAF8 DNAH10 DNAH11 DNAH17 DNAI3 DNAJB8 DNAJC11 DNAJC17 DNAJC2 DNAJC30 DNAJC9 DNAL4 DNASE2 DNER DNHD1 DNM1L DNMT3B DNPEP DOC2A DOCK1 DOCK4 DOK1 DOK3 DOK4 DPH5 DPP6 DPYSL2 DPYSL5 DRC5 DRG2 DSE DSG3 DTNA DUS1L DUSP1 DUSP14 DUSP16 DUSP19 DUSP2 DUSP6 DXO DYDC2 DYNC1H1 DYNC2H1 DYSF E2F3 EBF2 EBF3 EBPL ECE1 EDC3 EDN3 EDNRB EFCAB14 EFCC1 EFEMP1 EFNA3 EFNA5 EGFL8 EGFLAM EGLN1 EGR2 EGR3 EHD2 EHD4 EHMT2 EIF1 EIF3B EIF3H EIF4B EIF4H EIF5A EIPR1 ELAPOR1 ELAVL3 ELAVL4 ELK3 ELK4 ELN ELOVL3 ELP4 EMID1 ENGASE ENTPD4 ENTPD5 ENTREP2 EOGT EOMES EPCAM EPDR1 EPHA6 EPHB1 EPHB2 EPHB6 EPO EPOP ERAP1 ERC1 ERC2 ERCC1 ERN1 ESAM ESPNL ESR1 ESRRA ESRRG ESYT2 ETFBKMT ETNK1 ETS1 ETV3 ETV7 EVC EVI5 EVL EVPL EVX2 EXOC3L2 EXOSC8 EXT1 EZR F10 F7 FABP7 FADD FADS1 FADS6 FAF2 FAM114A1 FAM117A FAM120B FAM131B FAM131C FAM133B FAM135A FAM135B FAM168A FAM168B FAM178B FAM180B FAM181B FAM185A FAM186B FAM193B FAM20B FAM20C FAM219B FAM241B FAM24B FAM3D FAM47E FAM53C FAM89B FAM8A1 FAN1 FANCC FANCG FANCI FARP1 FARSB FBN2 FBP1 FBXL13 FBXL20 FBXO16 FBXO31 FBXO4 FBXO43 FBXO44 FBXO9 FBXW11 FCER1A FCHO1 FCMR FCRL1 FDX2 FERMT3 FES FEZF1 FGF12 FGF23 FGF8 FGF9 FGR FHIT FHOD1 FIBIN FKBP8 FKBPL FLI1 FLT1 FLYWCH1 FMNL2 FOSL2 FOXA1 FOXD2 FOXK1 FOXK2 FOXN3 FOXP1 FRMD4A FRMD6 FRS2 FRS3 FSD1L FTMT FUCA1 FUT2 FUT4 FXN FXYD1 FXYD2 FXYD3 FXYD6 FYN FZD1 GAA GABPB1 GABRA4 GAD1 GAK GAL3ST3 GALE GALK1 GALNT15 GALNT18 GALNT9 GALR1 GALR3 GANAB GANC GARIN1B GARIN3 GBGT1 GCK GCM1 GDAP2 GDF2 GDPD5 GET4 GFI1 GFM1 GGNBP2 GIGYF2 GIMAP5 GIMAP7 GIPR GJB2 GJC1 GJC3 GLB1L3 GLI2 GLI3 GLTP GMDS GNA12 GNAI2 GNAQ GNMT GNPNAT1 GNS GOLGA4 GOLGA8B GPATCH2 GPC6 GPHN GPR180 GPR19 GPR37 GPR85 GPRC5B GPRC5C GPSM1 GPSM2 GPSM3 GPX5 GRB10 GRB7 GREB1 GRID2 GRID2IP GRIN1 GRIN2A GRIN2D GRIP1 GRK2 GRK3 GRK4 GRK5 GRK6 GRM3 GRXCR2 GSDMB GSE1 GSN GSTM2 GTF2E2 GTSF1L GUCY1A1 GUSB GXYLT1 H2BC26 H2BC5 H4C1 H4C2 H4C3 H6PD HADH HAND1 HARBI1 HAT1 HAVCR1 HAVCR2 HBS1L HCFC2 HCRTR1 HDAC11 HDAC4 HDAC9 HDHD5 HDLBP HECTD1 HECTD3 HEG1 HELZ2 HERC3 HES1 HES5 HEXD HEXIM2 HGSNAT HHAT HHIPL2 HID1 HIF3A HINFP HINT1 HIRIP3 HIVEP3 HLA-DMA HLA-DOB HLA-DQA1 HLA-DQB1 HLA-DRB1 HLA-E HLA-F HMCN1 HMGA1 HNF1B HNRNPF HNRNPH1 HOPX HOXA1 HOXA10 HOXA3 HOXA5 HOXA6 HOXA7 HOXA9 HOXB2 HOXC10 HOXD1 HOXD9 HPGD HPS4 HPSE2 HRNR HSD17B2 HSD17B8 HSF4 HSH2D HSP90AB1 HSPA1A HSPA1B HSPA1L HSPB1 HSPD1 HTR1B HTR3A HTR3C HTR5A HUNK HYAL2 HYAL4 IAH1 IBTK ICAM4 ICOS ID3 IER3 IER5 IFFO1 IFFO2 IFI44L IFITM1 IFNG IFNGR2 IFT172 IFT38 IFT57 IGDCC3 IGF1 IGF2BP1 IGFALS IGFBP2 IGFBP3 IGFBP5 IGFBP6 IGFL3 IGFN1 IGSF8 IGSF9B IL11 IL17D IL17F IL18BP IL19 IL1A IL27 IL34 ILK IMMP2L IMPDH1 INO80 INPP4A INPP5A INS-IGF2 INSM1 INTS1 INTS12 INTS15 INTS3 INTS9 IPO11 IPO8 IQCE IQGAP2 IQSEC3 IRAK2 ISCA1 ISLR2 ISYNA1 ITGA1 ITGA4 ITGA6 ITGAL ITGB4 ITGB7 ITPKB ITPR1 ITPRIP ITSN1 IVNS1ABP JAKMIP1 JAKMIP3 JARID2 JAZF1 JPT1 JRK JRKL JSRP1 JUP KANSL1 KANSL2 KAT8 KATNAL1 KATNAL2 KATNIP KAZALD1 KCNA10 KCNA3 KCNE4 KCNJ1 KCNJ10 KCNJ11 KCNK9 KCNMA1 KCNN1 KCNN2 KCNQ1 KCNT1 KCTD16 KCTD6 KDF1 KDM2B KDM4A KDM4E KEAP1 KHDRBS3 KIAA0319 KIAA0513 KIAA1191 KIAA1217 KIAA1549 KIAA1549L KIAA1755 KIF15 KIF21B KIF26B KIF2A KIF3B KIFC1 KIN KIRREL3 KIT KLC2 KLC3 KLF12 KLF16 KLF17 KLF6 KLHDC10 KLHL14 KLHL29 KLHL31 KLHL36 KLHL5 KLK13 KLK7 KLK9 KLLN KLRC1 KLRC4 KLRG2 KNDC1 KPRP KRAS KRT19 KRT27 KRT33A KRT79 KRTAP12-1 KRTAP25-1 KSR1 KSR2 L3MBTL1 LAMA3 LAMC3 LAMP3 LAMTOR5 LANCL2 LAP3 LARGE1 LARP1 LASP1 LATS2 LBR LCE4A LCK LCOR LCP1 LCP2 LDAH LDB2 LDHD LDLRAD2 LDLRAD3 LDLRAD4 LDLRAP1 LEAP2 LELP1 LEMD2 LFNG LGALS4 LHX1 LIMD1 LIMS1 LIN37 LIN54 LIN7A LIPN LMAN1 LMAN2L LMBR1L LMLN LMNTD1 LMTK1 LMTK3 LMX1A LOX LOXL1 LPCAT4 LPP LRATD1 LRG1 LRP1 LRP11 LRP5 LRP6 LRRC27 LRRC41 LRRC43 LRRC4B LRRC57 LRRC66 LRRC8D LRRFIP1 LRRK1 LSAMP LSM2 LSP1 LTB4R2 LTC4S LTO1 LUZP1 LY6G5C LY86 LY9 LYNX1 LYSET LYSMD4 LYVE1 LZTS1 LZTS2 MAB21L4 MACF1 MAD1L1 MAD2L2 MAFG MAGI2 MAGI3 MAGOH MAGOHB MAL MAML1 MAML3 MAN1B1 MAP1A MAP1S MAP2K1 MAP2K7 MAP3K20 MAP3K3 MAP3K5 MAP3K6 MAP3K9 MAP4 MAP4K5 MAP7 MAPK14 MAPK3 MAPK8IP3 MAPKAPK2 MAPRE3 MAPT MARCO MAST1 MAST3 MAST4 MATN2 MAX MBD6 MBNL1 MBNL2 MBP MC1R MCAT MCF2L MCMBP MCPH1 MCRS1 MDFIC MDK ME1 ME3 MED15 MED21 MEF2A MEGF10 MEGF11 MEOX1 MEPCE MERTK METAP1D METTL21A METTL21C METTL23 METTL6 METTL9 MEX3C MFHAS1 MFN1 MFSD1 MGAT4A MGAT4C MGMT MGRN1 MGST2 MIA MIA3 MICU2 MICU3 MIDN MIF4GD MIGA2 MINDY1 MKX MLEC MLF2 MLST8 MMD MMP17 MMRN1 MNMIP1 MOB3A MOB4 MOBP MORN1 MORN4 MOV10 MOV10L1 MPC1 MPC2 MPP7 MPPED2 MPV17L2 MRAS MRI1 MRM1 MRM3 MRO MRPL3 MRPL33 MRPL42 MRPS12 MRPS16 MRPS18B MRPS26 MRPS33 MRPS7 MRTO4 MSANTD1 MSANTD4 MSI2 MSL1 MSL2 MSMB MSRA MSRB1 MTCL2 MTCL3 MTERF3 MTFP1 MTFR1 MTFR1L MTG1 MTLN MTMR14 MTMR3 MTR MUC2 MUC4 MUC5B MUL1 MXD3 MXD4 MXRA7 MYADML2 MYCL MYH10 MYH14 MYH9 MYL9 MYLK MYLK2 MYO10 MYO18A MYO19 MYO1F MYO3B MYO9B MYOCD MYOM1 MYOM2 MYOM3 MYRF MYT1 MYT1L MZF1 NAA30 NAALADL2 NABP2 NACC2 NADK NAGLU NAGPA NAIF1 NALF1 NANP NAPA NAV1 NAV2 NAV3 NBEAL2 NCAPG NCF4 NCK2 NCKAP1L NCKAP5L NCLN NCOA3 NCOR1 NCOR2 NCR3 NDE1 NDRG1 NDRG3 NDRG4 NDUFAF4 NDUFC1 NDUFS2 NEBL NEDD9 NEK11 NEK9 NELFE NEU1 NFE2 NFE2L1 NFIA NFIC NFKBIE NFKBIZ NFRKB NGEF NGRN NHLH1 NIN NIPAL1 NISCH NIT1 NKAIN2 NKD1 NKX3-1 NKX3-2 NLRP5 NLRP9 NME5 NMRAL1 NOC2L NOL10 NOTCH1 NOTCH4 NOX4 NPBWR1 NPFFR2 NPHP4 NPHS1 NPPC NQO2 NR1H3 NR2C2AP NR2F6 NR4A2 NR5A1 NR5A2 NR6A1 NRAP NRBF2 NRCAM NRF1 NRP2 NRROS NRSN2 NSD1 NSD2 NT5DC2 NTM NTN4 NTNG2 NTSR2 NUAK1 NUB1 NUCKS1 NUDCD3 NUDT14 NUDT15 NUDT22 NUGGC NUP37 NUP50 NUP62 NUS1 NXN NYAP2 OAZ3 OBI1 OBSCN OCA2 OCSTAMP ODAD4 ODF2L OGFOD2 OLFM3 OLIG1 ONECUT2 OPN4 OR2J2 OR51B5 OR51I2 OR5AS1 ORC6 OSBP OSBPL10 OSBPL1A OSBPL5 OSGIN1 P2RX1 P2RY2 P4HB P4HTM PACRG PACS2 PACSIN1 PACSIN3 PAFAH1B1 PALLD PALM2AKAP2 PALMD PAPLN PAQR5 PARD3 PARD3B PARD6A PARP10 PARP12 PARP15 PARVA PARVG PASK PATE1 PBX1 PBXIP1 PCBD2 PCCA PCDH12 PCDH17 PCDHAC2 PCDHGA4 PCGF3 PCK1 PCLO PCMTD2 PCNA PCNT PCOLCE PDE10A PDE11A PDE1C PDE2A PDE4A PDE4B PDE4DIP PDE6B PDE6G PDE7B PDGFA PDGFD PDGFRA PDGFRL PDIA4 PDIA6 PDIK1L PDK1 PDSS2 PDXK PDXP PDYN PDZD8 PDZD9 PDZRN3 PEAK3 PELI2 PELP1 PERP PEX10 PFAS PFKFB2 PFKFB3 PFKFB4 PFN4 PGS1 PHACTR1 PHACTR4 PHAX PHF14 PHF19 PHF21A PHGDH PHKG2 PHLPP1 PHOSPHO1 PHOX2A PHRF1 PHYHIP PI15 PI4K2B PIEZO1 PIGG PIGL PIGM PIGQ PIGV PIGW PIK3C2A PIK3CD PIK3R1 PIK3R2 PIK3R5 PIKFYVE PILRA PIP5K1C PIPOX PITPNM2 PITPNM3 PIWIL1 PKN1 PKNOX2 PKP4 PLA2G6 PLA2R1 PLAGL1 PLCB2 PLCB3 PLD4 PLD6 PLEC PLEKHA6 PLEKHA7 PLEKHA8 PLEKHG5 PLEKHG6 PLIN4 PLLP PLOD1 PLPP3 PLPPR3 PLRG1 PLSCR4 PLTP PLVAP PLXDC1 PLXDC2 PLXNB1 PML PNKD PNLDC1 PNPLA2 PNPLA7 PNPO POC1B PODNL1 POFUT4 POGLUT1 POLD1 POSTN POTEA POU2F1 POU2F2 PPARD PPFIA1 PPHLN1 PPIA PPIL2 PPOX PPP1CA PPP1R12C PPP1R13L PPP1R14A PPP1R14B PPP1R18 PPP1R9A PPP2R5B PPP6R2 PRCC PRDM10 PRDM11 PRDM16 PRDM2 PRDX2 PREB PREX1 PRIM2 PRKACA PRKAG2 PRKAR2B PRKCH PRKCZ PRKN PRLR PRMT8 PRNP PROCR PROKR1 PROX1 PRPSAP1 PRR12 PRR16 PRR18 PRR23A PRR3 PRR35 PRR5-ARHGAP8 PRRC2A PRRC2C PRRG2 PRRT1 PRRX2 PRSS27 PRSS35 PRSS41 PSMA7 PSMA8 PSMB7 PSMB8 PSMF1 PSORS1C1 PTCD2 PTDSS1 PTDSS2 PTF1A PTGDR PTGER2 PTH1R PTPMT1 PTPN21 PTPN4 PTPN6 PTPN7 PTPRCAP PTPRG PTPRJ PTPRN2 PTPRS PTRH2 PWWP2B PXYLP1 PYCARD PYGM PYHIN1 PYM1 QRICH1 QSOX2 QTGAL QTRT1 R3HCC1L R3HDM4 RAB11FIP3 RAB11FIP4 RAB18 RAB34 RAB37 RAB3D RAB3IP RAB40C RAB5IF RAB6A RABIF RAC1 RAD17 RAD18 RAD23A RAD50 RAD51B RAI1 RALBP1 RALYL RANBP1 RANBP2 RAP1GAP2 RAPGEF3 RAPGEF4 RAPH1 RARA RARG RARRES1 RASA3 RASGRF2 RASGRP2 RASGRP4 RB1 RBBP9 RBFOX1 RBFOX2 RBFOX3 RBM20 RBM44 RBM45 RBM5 RBMXL2 RBPMS2 RCAN3 RCN2 RCOR3 RD3 RDH11 RDM1 RECQL5 REDIC1 RELA RELB RELT REM2 RERE REXO1 RFC2 RFFL RFPL4B RFTN2 RFX1 RFX4 RGL2 RGS12 RGS2 RGS22 RGS9 RHBDD1 RHBDF2 RHBG RHOB RHOBTB3 RIC8B RIMS1 RIMS2 RIN3 RIOK3 RIOX1 RIPOR1 RIPPLY3 RMP64 RNASE12 RNASE8 RNF126 RNF135 RNF144A RNF181 RNF220 RNH1 RNPEPL1 ROBO3 ROM1 ROPN1 ROR1 RORA RPAP1 RPH3A RPH3AL RPL17 RPL30 RPL9 RPS14 RPS6KA1 RPS6KA2 RPS6KA4 RPTOR RRAS2 RRP15 RRP36 RSPH6A RSPO3 RSPRY1 RSU1 RTBDN RTEL1 RTN1 RTP5 RUNX1 RUVBL1 RXRA RXRB RYK RYR1 S100A13 S100A9 S1PR1 S1PR4 SAC3D1 SACK1C SACK1F SAMD4A SAMTOR SARAF SCAF4 SCAI SCARB2 SCCPDH SCFD2 SCHIP1 SCIN SCN1A SCN3B SCNN1D SCO2 SCP2 SCRN2 SCT SDF4 SDHAF2 SDK1 SDR16C5 SDR39U1 SEC16A SEC16B SEMA3E SEMA6B SEMG1 SENP2 SERP2 SERPINB6 SERTAD2 SET SETD2 SETD4 SETDB1 SETMAR SEZ6 SEZ6L2 SFRP4 SFSWAP SFXN4 SGCB SGCE SGK1 SGPL1 SH2D2A SH3BP2 SH3BP4 SH3GLB2 SH3TC1 SHANK1 SHANK3 SHC1 SHCBP1 SHISA9 SHPRH SHTN1 SIGLEC12 SIK2 SIKE1 SIM1 SIX4 SKI SKIDA1 SKIL SLC15A1 SLC16A3 SLC16A5 SLC1A3 SLC22A11 SLC22A15 SLC22A16 SLC25A18 SLC25A29 SLC25A32 SLC25A36 SLC25A4 SLC25A42 SLC26A8 SLC2A1 SLC2A6 SLC34A1 SLC35C1 SLC35E3 SLC37A1 SLC38A1 SLC38A2 SLC38A3 SLC38A8 SLC39A13 SLC43A2 SLC44A4 SLC45A1 SLC45A4 SLC46A1 SLC49A3 SLC4A4 SLC51A SLC6A18 SLC6A19 SLC6A5 SLC7A11 SLC7A2 SLC7A5 SLC7A6 SLC7A8 SLC9A5 SLC9B2 SLC9D1 SLCO3A1 SLFN12L SLFN13 SLIT3 SLITRK3 SLITRK5 SMAD3 SMAD6 SMAP1 SMARCD1 SMG6 SMIM11 SMIM15 SMIM24 SMIM43 SMOC2 SMPD3 SMPD4 SMTN SMYD4 SMYD5 SNAP29 SNCAIP SND1 SNN SNRK SNRPE SNRPG SNTA1 SNTB1 SNX20 SNX22 SNX25 SNX27 SOBP SORBS1 SORCS2 SOX13 SOX6 SOX8 SP2 SP6 SPACA3 SPAG16 SPARC SPATS2L SPG11 SPI1 SPNS1 SPO11 SPOCK2 SPOPL SPP2 SPRED2 SPRY1 SPTBN1 SPTBN2 SPTBN5 SRARP SRBD1 SRC SRD5A2 SREBF1 SRL SRRM2 SRSF3 SS18L1 SS18L2 SSBP3 SSH1 SSR2 SSRP1 SSUH2 ST3GAL2 ST3GAL5 ST6GALNAC2 STAMBPL1 STARD13 STAT5A STEAP3 STIL STIM2 STK11 STK17A STKLD1 STMN1 STRN STX1A SULF1 SUN2 SUPT16H SUSD4 SUSD5 SUSD6 SWAP70 SYCE1 SYCE1L SYCE3 SYN3 SYNE2 SYNE3 SYNGAP1 SYNPO SYNRG SYPL1 SYT3 SYT8 TAC4 TADA1 TADA2A TAF10 TAF15 TAF4 TAF6L TAF8 TAGAP TAP1 TAPBP TARBP2 TAS2R10 TAS2R42 TATDN2 TBC1D1 TBC1D10B TBC1D16 TBC1D17 TBC1D23 TBC1D3H TBC1D5 TBC1D9B TBCD TBR1 TBX19 TBX21 TBXA2R TBXT TCEA2 TCERG1 TCF12 TCF19 TCIRG1 TDRD12 TEAD1 TECR TEDC2 TEF TELO2 TENM4 TENT5C TESK2 TEX2 TEX29 TEX30 TEX36 TFAP2B TFAP2C TFAP4 TFEC TFF3 TFR2 TGFB1 TGFBRAP1 TGM2 TGOLN2 THAP11 THBS1 THBS3 THEM4 THEMIS THEMIS2 THNSL2 THSD4 THTPA THUMPD2 TIAL1 TIGD4 TIMM17A TIMP2 TINCR TIPARP TIPE1 TKFC TKTL2 TLE2 TLE3 TLE6 TLL2 TLR1 TLR6 TM4SF18 TM4SF19 TMED1 TMED10 TMED3 TMEFF2 TMEM11 TMEM120A TMEM120B TMEM128 TMEM132A TMEM132C TMEM132E TMEM14C TMEM161A TMEM163 TMEM17 TMEM170B TMEM184A TMEM184B TMEM185B TMEM196 TMEM201 TMEM229B TMEM230 TMEM233 TMEM242 TMEM256 TMEM26 TMEM278 TMEM41B TMEM45B TMEM52 TMEM53 TMEM62 TMEM87B TMEM9 TMEM94 TMIE TMOD2 TMPO TMPRSS4 TMPRSS9 TNFRSF1A TNFRSF1B TNFRSF4 TNFSF13 TNNI2 TNNT3 TNRC6A TNS2 TNS3 TNXB TOLLIP TOR1A TP53INP2 TP63 TPD52 TPH1 TPI1 TPO TPRA1 TPST1 TPST2 TRA2B TRAF1 TRAF3 TRAF3IP3 TRAF5 TRAF6 TRAF7 TRAPPC8 TRAPPC9 TRIM15 TRIM2 TRIM25 TRIM26 TRIM27 TRIM31 TRIM39 TRIM40 TRIM41 TRIM47 TRIM54 TRIM69 TRIM7 TRMT1 TRNP1 TRPM1 TRPM4 TRPM5 TRPM6 TSC2 TSHZ2 TSKU TSLP TSNARE1 TSPAN15 TSPAN16 TSPAN32 TSPAN4 TSPAN9 TSPEAR TSSK4 TTC23 TTC38 TTC39B TTC9 TTI2 TTL TTLL13 TTYH3 TUBA1A TUBB TUBB1 TUBD1 TUBGCP3 TUFT1 TULP2 TUSC2 TXN2 TXNDC15 TYSND1 U2AF1 UAP1 UBA3 UBA7 UBALD2 UBASH3A UBE2I UBE2J2 UBE2V1 UBE3A UBL7 UBOX5 UBR5 UBTD1 UBTD2 UBXN8 UCK1 UCP1 UFD1 UGT2B4 UGT8 UHRF1 UMODL1 UNC119B UNC13B UNC5D UPF1 UPF3A UQCC1 UQCC2 UQCR11 URB1 USE1 USP12 USP19 USP2 USP21 USP29 USP3 USP36 USP44 USP46 USP5 USP6NL USP7 UST UTP23 UTP6 UTRN UVRAG UVSSA UXS1 VAC14 VAMP8 VARS2 VAT1L VAV2 VCAN VDAC3 VGLL4 VILL VIRMA VNN2 VPREB1 VPS28 VPS37C VPS52 VSTM2B VTI1B VWA3B VWA7 VWCE WAC WASHC3 WBP1L WDR1 WDR20 WDR27 WDR37 WDR41 WDR45B WDR46 WDR47 WDR5 WDR59 WDR6 WDR97 WDTC1 WFDC8 WHR1 WHRN WNK1 WNT2B WNT5A WRAP73 WRN WSB1 WT1 WWC1 WWOX XKR6 XPA XPO1 XPOT XRN2 YARS1 YBEY YPEL5 ZAP70 ZBTB11 ZBTB16 ZBTB17 ZBTB18 ZBTB2 ZBTB20 ZBTB22 ZBTB37 ZBTB42 ZBTB5 ZBTB7A ZBTB8A ZBTB8B ZC3H18 ZC3H3 ZCCHC10 ZCCHC24 ZDHHC16 ZDHHC21 ZDHHC7 ZDHHC8 ZEB2 ZFAND3 ZFHX4 ZFP36L1 ZFP36L2 ZFP41 ZFP64 ZFPM2 ZFR2 ZFYVE28 ZIM3 ZMIZ1 ZMYM1 ZMYND11 ZMYND19 ZNF101 ZNF20 ZNF236 ZNF264 ZNF276 ZNF292 ZNF318 ZNF335 ZNF362 ZNF37A ZNF382 ZNF385A ZNF423 ZNF467 ZNF470 ZNF480 ZNF485 ZNF486 ZNF506 ZNF514 ZNF547 ZNF568 ZNF570 ZNF572 ZNF577 ZNF583 ZNF609 ZNF619 ZNF624 ZNF646 ZNF648 ZNF649 ZNF668 ZNF671 ZNF672 ZNF69 ZNF709 ZNF718 ZNF76 ZNF763 ZNF792 ZNF793 ZNF83 ZNF844 ZNF880 ZNHIT1 ZNHIT3 ZNRF1 ZP3 ZSWIM4 ZYG11A ZZEF1
Column: 13148_2018_530_MOESM3_ESM.xlsx-Probes_Pvalue_0_01_ANOVA-RefGene_Name
Caption: < 1 × 10−7, representing a 5% family-wise error-rate estimated from 5000 permutations (see [**3**)  Table S2. All anlaysed probes from the ANOVA test with a p-value <0.01. (XLSX 688 kb)

Paper: PMC6052548
